Paper: PMC7592000
Source: Rummagene, which extracts columns of genes from supplementary tables. Genes are given as human symbols even where the study used another organism, and not in the table's order.

Column: jcav11p7057.nxml--Downregulated_DEGs
Caption: and a total of 20 upstream miRNAs were eventually identified to be correlated with **3**  Identification of upstream miRNA of the 5 hub genes in ovarian cancer with miRTarBaseUBE2CTK1TACC3CXCR4MAOB
Genes (20): ANAPC11 APOA1 BIRC5 CDC20 CXCR4 DEFB1 FXYD3 KLK8 LCN2 PTX3 RNASEH2A RNASEH2B RNASEH2C S100A14 SCGB2A1 SDC1 SST TACC3 TK1 UBE2C

Column: jcav11p7057.nxml--Unnamed_4
Caption: and a total of 20 upstream miRNAs were eventually identified to be correlated with **3**  Identification of upstream miRNA of the 5 hub genes in ovarian cancer with miRTarBaseUBE2CTK1TACC3CXCR4MAOB
Genes (20): ADH1B ADRA2A ALDH1A1 ALDH1A2 ANXA1 ANXA5 AOX1 CPE CYP3A5 FGF13 GFPT2 HSD17B2 HSD17B6 KDR MAOB NANOG NR3C2 RTN1 S100A10 SCG5

Column: jcav11p7057.nxml--mRNA
Caption: and a total of 20 upstream miRNAs were eventually identified to be correlated with **3**  Identification of upstream miRNA of the 5 hub genes in ovarian cancer with miRTarBaseUBE2CTK1TACC3CXCR4MAOB
Genes (5): CXCR4 MAOB TACC3 TK1 UBE2C
